Gene lists read by software from the paper's tables and supplementary files (Rummagene). Names were converted to human gene symbols, whatever the organism studied; row order is not kept.

Genes (397): AANAT, ABCA1, ABCB9, ACD, ACKR1, ACR, ADA, ADAM19, ADSL, AGXT, AIF1, AK2, ALOX5AP, AMELX, ANPEP, ANXA1, AP1M1, APOC4, AQP8, ARHGAP4, ARHGDIB, ARHGEF6, ARID1A, ARTN, ASNS, ATF3, ATF5, ATOSB, ATP2A3, ATP4A, BASP1, BCL2A1, BIK, BLM, BMP10, BOP1, BUB1B, CARD10, CASP2, CBX1, CCDC9, CCHCR1, CCL2, CCL3, CCL4, CCL5, CCL7, CCNA2, CCNB1, CCNB2, CCND2, CCNF, CD22, CD24, CD33, CD37, CD3D, CD3E, CD53, CD69, CD79A, CDC20, CDC25B, CDC45, CDC7, CDH2, CDK1, CDK2, CDK6, CDKN2C, CDKN3, CENPA, CENPF, CEP135, CFP, CHAF1A, CHPF, CHST15, CKAP5, CKS2, CLDN9, CLEC2B, CLEC3B, CNKSR1, COL10A1, COPS3, CORO1A, CRABP1, CREG1, CSE1L, CSNK2A1, CST7, CSTA, CTSC, CTSG, CXCL2, CXCR4, CYP1B1, DAPK2, DBN1, DBP, DDIT4, DDX11, DDX21, DDX3Y, DHFR, DKK4, DLGAP5, DMBT1, DNASE1, DNMT1, DNTT, DOCK2, DPH2, DTYMK, DUSP5, DVL1, E2F1, ECE2, EDA, EEF1E1, EFNA2, EIF4EBP1, ELAVL2, EMP3, ENO2, ENTPD2, EPAS1, EPB41L3, ETS2, EXD2, EXOSC2, EZH2, FADS1, FADS2, FCER1G, FDPS, FEN1, FGR, FOS, FOSB, FOXM1, FST, FZR1, GALR3, GET1, GFPT2, GGH, GINS1, GLA, GLRX, GMPS, GNA15, GNG7, GPR3, GPSM3, GREM1, GSTM1, GTF2H3, GTSE1, H2AX, H2BC12, H4C3, HAP1, HAT1, HCK, HCLS1, HLA-DMA, HLA-DQA1, HMMR, HPRT1, HTR4, HTRA2, IER3, IFIT1, IGF2BP3, IGFBP2, IKBKG, IL2RG, IL32, IL7R, ILF3, INSIG1, IRAG2, ISG15, ITGA10, ITGB2, JUN, JUNB, KCND3, KCNN4, KCNQ3, KCTD17, KDM5D, KIF11, KIF14, KIF21B, KIF2C, KIFC1, KLHDC3, KNTC1, KRT4, KRT86, LAIR1, LAPTM5, LBP, LCP1, LGALS9, LGR5, LIF, LIPA, LMNB1, LMNB2, LMO2, LPAR2, LRCH4, LRIT1, LRP3, LSP1, LST1, M6PR, MACIR, MAD2L1, MAGEA4, MAGI1, MAPK12, MAT1A, MCM2, MCM3, MCM4, MCM6, MCRS1, MDK, ME2, METAP1, MFAP2, MKI67, MLC1, MLLT11, MMP2, MMP9, MNDA, MPO, MSH2, MSH6, MSI1, MTHFR, MYB, MYBL2, MYC, MYOZ3, NCAPD2, NDC80, NECTIN1, NMB, NPAS1, NPM3, NRG2, NTNG1, NUDT1, NUP205, ODF1, OLFML2B, ORM2, PAFAH1B3, PAICS, PARP2, PAX6, PAX7, PCDH9, PCLAF, PCNA, PDGFRA, PECAM1, PEG10, PER1, PFKFB2, PIM2, PKMYT1, PLAU, PLIN2, PLK1, PNP, POLD2, POLD3, POU4F1, PPP4R2, PRAME, PRB4, PRELID3A, PRIM1, PRKDC, PROC, PRPF19, PSMB8, PTP4A3, PTPN7, PTPRC, PTTG1, QSOX1, RAB31, RAC2, RAC3, RAD54L, RBM38, RCC1, RCN2, RECQL4, RECQL5, RFC3, RFC4, RGS1, RGS10, RGS16, RHBDL1, RIBC2, RNASEH2A, RPA1, RPA3, RRM1, RRM2, RRP1B, RRP7A, RRP9, S100A11, S100A4, S100A8, S100P, S1PR4, SAC3D1, SALL2, SCAMP5, SCN2B, SERBP1, SERPINE1, SFTPC, SH3BP1, SHBG, SHMT2, SIT1, SIX6, SLA, SLC2A1, SLC6A11, SLC6A7, SLC7A11, SLC7A5, SOX10, SOX4, SPINK2, SRGN, SRPK1, SRPK3, SSTR2, ST6GALNAC4, STMN1, SULT4A1, SV2A, SWAP70, SYNCRIP, SYNGR4, TACC2, TAP1, TBX1, TCL1A, TFAP2B, TMEM106C, TMSB15A, TMSB4Y, TMX1, TNF, TNFRSF10C, TNFRSF10D, TOP2A, TOPBP1, TPX2, TRIP13, TROAP, TRPM2, TTI1, TYMS, TYR, UBE2C, UBE2L6, UCN, UNG, VPS11, VSIG4, WEE1, WIZ, WNT10B, ZBED4, ZIC2, ZMYM3, ZNF22, ZWINT, ZYX
Column: 13020_2025_1074_MOESM5_ESM.xlsx-MODULE-218-Gene

Genes (199): ABL1, AMD1, ARID4A, ATF5, ATRX, AURKA, AURKB, BARD1, BCL3, BIRC5, BRCA2, BUB1, BUB3, CASP8AP2, CBX1, CCNA2, CCNB2, CCND1, CCNF, CCNT1, CDC20, CDC25A, CDC25B, CDC27, CDC45, CDC6, CDC7, CDK1, CDK4, CDKN1B, CDKN2C, CDKN3, CENPA, CENPE, CENPF, CHAF1A, CHEK1, CHMP1A, CKS1B, CKS2, CTCF, CUL1, CUL3, CUL4A, CUL5, DBF4, DDX39A, DKC1, DMD, DR1, DTYMK, E2F1, E2F2, E2F3, E2F4, EFNA5, EGF, ESPL1, EWSR1, EXO1, EZH2, FANCC, FBXO5, FOXN3, G3BP1, GINS2, GSPT1, H2AX, H2AZ1, H2AZ2, H2BC12, HIF1A, HIRA, HMGA1, HMGB3, HMGN2, HMMR, HNRNPD, HNRNPU, HOXC10, HSPA8, HUS1, ILF3, INCENP, JPT1, KATNA1, KIF11, KIF15, KIF20B, KIF22, KIF23, KIF2C, KIF4A, KIF5B, KMT5A, KNL1, KPNA2, KPNB1, LBR, LIG3, LMNB1, MAD2L1, MAP3K20, MAPK14, MARCKS, MCM2, MCM3, MCM5, MCM6, MEIS1, MEIS2, MKI67, MNAT1, MT2A, MTF2, MYBL2, MYC, NASP, NDC80, NEK2, NOLC1, NOTCH2, NSD2, NUCLEOLIN, NUMA1, NUP50, NUP98, NUSAP1, ODC1, ODF2, ORC5, ORC6, PAFAH1B1, PBK, PDS5B, PLK1, PLK4, PML, POLA2, POLE, POLQ, PRC1, PRIM2, PRMT5, PRP4K, PTTG1, PURA, RACGAP1, RAD21, RAD23B, RAD54L, RASAL2, RBL1, RBM14, RPA2, RPS6KA5, SAP30, SFPQ, SLC12A2, SLC38A1, SLC7A1, SLC7A5, SMAD3, SMARCC1, SMC1A, SMC2, SMC4, SNRPD1, SQLE, SRSF1, SRSF10, SRSF2, SS18, STAG1, STIL, STMN1, SUV39H1, SYNCRIP, TACC3, TENT4A, TFDP1, TGFB1, TLE3, TMPO, TNPO2, TOP1, TOP2A, TPX2, TRA2B, TRAIP, TROAP, TTK, UBE2C, UBE2S, UCK2, UPF1, WRN, XPO1, YTHDC1
Column: 13020_2025_1074_MOESM5_ESM.xlsx-HALLMARK-9-Gene

Genes (200): ABCA3, ABHD2, ACOX2, ADD3, AFF1, AGR2, ALDH3A2, ALDH3B1, AMFR, ANXA9, AREG, ARL3, ASCL1, ASS1, ATP2B4, BAG1, BATF, BCL2, BLVRB, BTG3, CA12, CA2, CACNA2D2, CALCR, CAV1, CCN5, CCNA1, CCND1, CD44, CD9, CDC20, CDC6, CDH1, CELSR2, CHPT1, CHST8, CISH, CKB, CLIC3, COX6C, CPE, CXCL12, CXCL14, CYP26B1, CYP4F11, DCXR, DHCR7, DHRS2, DLG5, DNAJC1, DNAJC12, DUSP2, DYNLT3, EEIG1, EGR3, ELOVL5, EMP2, ETFB, FABP5, FARP1, FDFT1, FGFR3, FKBP4, FKBP5, FLNB, FOS, FOXC1, FRK, GAL, GALE, GFUS, GINS2, GJB3, GLA, GPER1, HMGCS2, HOMER2, HPRT1, HR, HSPA4L, HSPB8, ID2, IDH2, IGFBP4, IGSF1, IL17RB, IL6ST, IMPA2, ISG20, ITPK1, JAK1, JAK2, KCNK5, KIF20A, KLF4, KLK10, KLK11, KRT13, KRT19, LAMC2, LARGE1, LLGL2, LSR, LTF, MAPK13, MAPT, MDK, MEST, METTL3, MICB, MOCS2, MYB, MYOF, NAB2, NBL1, NCOR2, NHERF1, NMU, NPY1R, NRIP1, NXT1, OLFM1, OPN3, OVOL2, PAPSS2, PCP4, PDCD4, PDLIM3, PDZK1, PERP, PGR, PKP3, PLAAT3, PLAC1, PLK4, PLXNB1, PPIF, PRKAR2B, PRLR, PRSS23, PTGER3, PTGES, PTPN6, RAB31, RABEP1, RAPGEFL1, RBBP8, RET, RNASEH2A, RPS6KA2, S100A9, SCARB1, SCNN1A, SCUBE2, SEMA3B, SERPINA1, SERPINA3, SERPINA5, SFN, SGK1, SIAH2, SLC16A1, SLC1A4, SLC22A5, SLC24A3, SLC26A2, SLC27A2, SLC29A1, SLC2A8, SLC7A5, SNX10, SORD, SOX3, ST14, ST6GALNAC2, STIL, SULT2B1, TFAP2C, TFF1, TFF3, TFPI2, TH, TIAM1, TJP3, TMPRSS3, TNNC1, TOB1, TOP2A, TPBG, TPD52L1, TPSAB1, TRIM29, TSPAN13, TST, UGDH, UNC13B, WFS1, XBP1, XRCC3, ZFP36
Column: 13020_2025_1074_MOESM5_ESM.xlsx-HALLMARK-14-Gene

Genes (294): ABHD2, ACTL6B, ACTN3, ACVRL1, ADAMTS12, ADAMTS7, ADGRB3, ADGRL1, AGRN, AKR1B1, ALDH1A2, ANAPC2, ANG, ANGPTL8, ANKRD17, ANKRD27, ANKS1A, AP1G1, AP1M1, AP3D1, APP, ARCN1, ARHGEF15, ASCL1, ATP6AP2, AURKA, AXL, B4GALT5, B4GALT6, BAIAP3, BCAN, BCL11A, BCL2, BFSP1, BFSP2, BHLHA15, BLOC1S3, BLOC1S5, BLOC1S6, BMP2, BNC1, BRCA2, BRD1, BSPH1, BTK, C1QA, C1QL1, C3, CABYR, CAMK2B, CATSPER2, CATSPER3, CATSPER4, CATSPERD, CATSPERZ, CBFB, CCDC154, CCL19, CCL21, CCR6, CD63, CDC20, CDC25B, CDH3, CDH5, CDK5R1, CDK5R2, CDKN1C, CEBPA, CEND1, CFTR, CLCN3, CLEC7A, CLN5, CLSTN1, CNGB1, CNTN2, CNTNAP2, CTNNB1, CX3CL1, CX3CR1, DAB2IP, DAG1, DCHS1, DDIT3, DEFB1, DISC1, DLD, DLG4, DMC1, EBP, EDN1, EDNRA, EDNRB, EFCAB9, ELSPBP1, EPAS1, EPB42, EPHA8, EPO, ERCC2, EREG, EXT1, FAM20C, FARP2, FBXO5, FEM1B, FERMT1, FEV, FGFR3, FGG, FLVCR1, FOXA1, FOXO3, FZD5, G6PD, GAL, GATA2, GATA3, GBA1, GDF11, GH1, GHRHR, GJA1, GLDN, GPAT4, GREM1, HES1, HES5, HIF1A, HOXA5, HOXB13, IFT80, IGF1, IGSF21, IHH, IL15, IL21, INSL3, IQCF1, KCNIP2, KDM1A, KDR, KIF14, KLF2, L3MBTL3, LEP, LGI4, LHX6, LRRK2, LTF, LYL1, MAEA, MAP1B, MAP3K13, MBTPS2, MECP2, MIMS2, MMP2, MSX2, MTCH1, MYOC, NEFL, NEURL1, NEUROD2, NF1, NFATC4, NFIA, NKX6-1, NOM1, NPPC, NPR2, NR4A2, NRCAM, NRXN1, NSUN2, NTN4, PAEP, PALM, PAX2, PCSK4, PDE3A, PFN1, PGR, PHOSPHO1, PICALM, PICK1, PLA2G10, PLA2G3, PLD6, PLXNB1, PPARG, PPP2R1A, PRKACA, PTBP3, PTEN, PTH, PTH1R, PTK2B, PTPRN, RAB32, RAB38, RAB3A, RAC3, RB1, RBPJ, REC8, RECK, RELN, REN, RERE, RET, RFLNA, RFLNB, RFX3, RHEX, RHOA, RND1, ROPN1, ROPN1B, ROPN1L, RPS6KA2, RUNX2, RYR1, S1PR1, SCARF1, SCLT1, SEMA4D, SEMG1, SEMG2, SEZ6, SHANK1, SIRT2, SIX3, SLC22A14, SLC24A4, SLC26A3, SLC26A6, SLC26A8, SLFN14, SNAPIN, SNX10, SNX19, SOX10, SOX18, SOX8, SPINK1, SPINK5, SPTBN4, SRRM4, STXBP1, SYBU, SYP, TAL1, TBX6, TCP11, TCP11X1, TDRD1, TDRD10, TDRD15, TDRD5, TDRD6, TDRD7, TDRKH, TFCP2L1, TGFB2, THBS3, TMEM79, TRIM58, TRIP13, TRPC4AP, TUBB8, TUSC2, TUT4, TUT7, TYMS, UNC13A, UNC13B, UNC13C, VEGFA, VSX1, WASHC5, WDR77, WEE2, WNT1, WNT10B, WNT5A, XYLT1, YTHDF2, YWHAZ, ZBTB16, ZBTB7A, ZDHHC15, ZDHHC2
Column: 13020_2025_1074_MOESM5_ESM.xlsx-GOBP-2149-Gene

Genes (349): A3GALT2, AANAT, ABAT, ABCB6, ABCC8, ACER1, ACO1, ACTA1, ACTG1, ADAM9, ADAMTS13, ADCY1, ADCY7, ADCY8, ADD1, ADGRV1, AHCYL1, AKR1C3, AKT1, ALAD, ALG2, ALOX15, ALOX5AP, AMELX, ANK3, ANXA11, AOC1, APP, AQP1, AQP2, AQP3, AQP9, ARG1, ARL13B, ASCL1, ASS1, ATF1, ATF4, ATG5, ATP13A2, ATP5F1D, ATP7A, ATP7B, B2M, BACE1, BAD, BCL2, BECN1, BGLAP, BMP6, BNIP3, BRAF, BSG, CACNA1G, CACNA1H, CACNG2, CALM1, CALM2, CALM3, CALR, CAMK2D, CAPN3, CARF, CASP3, CASP8, CASP9, CASQ2, CASR, CAT, CAV1, CCND1, CD14, CDH1, CDK1, CDKN1B, CEBPA, CER1, CHP2, CHUK, CLDN1, CLIC4, CNGA3, CPNE1, CPNE2, CPNE3, CPNE4, CPNE5, CPNE6, CPNE7, CPNE8, CPNE9, CPOX, CPS1, CREB1, CRHBP, CRIP1, CUTA, CYBB, CYBRD1, CYP11B1, CYP11B2, CYP1A1, CYP1A2, D2HGDH, DAXX, DLG2, DLG4, DMTN, DNMT3A, DPEP1, DRD2, ECT2, EDN1, EEF2K, EGFR, EIF2AK3, EIF2B5, EIF2S1, ENDOG, ENTPD6, ERCC1, FABP4, FBP1, FGA, FGB, FGF23, FGG, FIBIN, FOS, FOSB, FXN, G6PD, GCLC, GDI1, GIPR, GLRA1, GLRA2, GPHN, GPI, GPLD1, GSS, GUCA1A, HAAO, HAMP, HESX1, HFE, HIF1A, HMGCS2, HMOX1, HNRNPD, HOMER1, HPCA, HSD17B1, HSF1, HSPA5, HVCN1, IGFBP2, IL1A, INHBB, IQGAP1, ITPKB, ITPR3, JUN, JUNB, JUND, KCNA1, KCNC1, KCNC2, KCNH1, KCNIP2, KCNK3, KCNMA1, KCNMB1, KCNMB2, KCNMB3, KCNMB4, KHK, KIT, LCAT, LCE1D, LGMN, LIG4, LOXL2, LRRK2, LTA4H, MAOB, MAP1LC3A, MAPK1, MAPK3, MAPK8, MAPK9, MAPT, MBP, MCOLN1, MEF2A, MEF2C, MMP9, MNAT1, MT-CO1, MT1A, MT1B, MT1E, MT1F, MT1G, MT1H, MT1HL1, MT1M, MT1X, MT2A, MT3, MT4, MTF1, MTTP, MYOG, NCF1, NCSTN, NDRG1, NEDD4, NEDD4L, NEK7, NEUROD2, NFATC4, NFE2L2, NLGN1, NPC1, NPTX1, NQO1, NUDT1, OGG1, OTC, P2RX4, P2RX7, PAM, PARK7, PARP1, PCNA, PCSK1, PDCD6, PDX1, PEF1, PENK, PGAM2, PKD2, PKLR, PLCG2, PLSCR1, PPIF, PPP1CA, PPP2CA, PPP2CB, PPP3CA, PPP5C, PRKAA1, PRKAA2, PRKN, PRNP, PTGS2, PTH, PTK2B, RASA4, RASA4B, RASAL1, RASGRP2, RYR1, RYR2, RYR3, S100A16, S100A8, SCN5A, SDC1, SEC31A, SERPINF1, SHH, SLC11A2, SLC12A2, SLC13A5, SLC1A1, SLC25A12, SLC25A13, SLC25A23, SLC25A24, SLC26A5, SLC30A1, SLC30A10, SLC30A2, SLC30A3, SLC30A4, SLC30A5, SLC30A8, SLC34A1, SLC40A1, SLC41A1, SLC6A1, SLC6A3, SLFN14, SMPD1, SMPD3, SNCA, SOD1, SOD2, SOD3, SORD, STIM1, SUCNR1, SUMO1, SYT1, SYT10, SYT11, SYT12, SYT13, SYT15, SYT17, SYT2, SYT3, SYT4, SYT5, SYT6, SYT7, SYT8, SYT9, TAT, TCIRG1, TERT, TESMIN, TF, TFAP2A, TFF1, TFR2, TFRC, TH, THBS1, TIGAR, TNFRSF11B, TNNC1, TNNT2, TPH2, TRPC1, TRPC3, TRPM2, TRPV6, TSHB, TSPO, TTN, TXNIP, UROS, VCAM1, WNT5A, ZACN, ZNF658
Column: 13020_2025_1074_MOESM5_ESM.xlsx-GOBP-1462-Gene

Genes (232): A2M, AANAT, ABAT, ABCA2, ABCB11, ACACA, ACE, ACTR2, ADAM15, ADCY1, ADCY2, ADCY3, ADCY5, ADCY6, ADCY7, ADCY8, ADCYAP1R1, ADH6, ADH7, ADIPOQ, AHR, AIFM1, AKAP8, AKR1C2, AKR1C3, AKT1, ALAD, ATP2B1, ATP5F1A, AVP, AVPR1A, BAD, BAK1, BCL2L1, BGLAP, BIRC2, BLM, BRCA1, CA3, CALM3, CASP8, CAT, CBL, CCL19, CCL21, CCL3, CCND1, CCR5, CCR7, CD14, CD27, CDA, CDH1, CDK1, CDK4, CDO1, CES1, CFTR, CHRNB2, CLDN1, CLDN18, CLDN3, CLDN5, CNR1, CPT1A, CRHBP, CSF3, CSN1S1, CTNNA1, CTNNB1, CYBA, CYBB, CYP1B1, CYP2E1, CYP7A1, CYP8B1, DAG1, DBH, DEFB104A, DEFB104B, DMAP1, DNMT3A, DRD2, DRD3, DRD4, DYNAP, EFNA5, EHMT2, EPS8, F7, FDX1, FGF19, FGFR2, FOS, FOSB, FOSL1, FOXO3, FOXP3, FYN, G6PD, GABBR1, GATA3, GLB1, GLRA1, GLRA2, GNAI1, GNB1, GNG2, GNRH1, GOLPH3, GOT2, GPLD1, GRAMD1A, GRAMD1B, GRAMD1C, GRIN1, GRIN2A, GRIN2B, GRIN3A, H6PD, HAMP, HDAC2, HMGCS2, HNRNPD, HPGD, HSD3B1, HSD3B2, HTR1B, IGF1R, IGFBP7, IL13, IL2, INHBA, INHBB, ITPR2, JUP, KCNC2, KCNMB1, KLF2, KLF9, LANCL2, LARP1, LEP, LRP6, LRP8, MAOB, MAP4K1, MGMT, MLC1, MSTN, MT-ND4, MYC, NEFL, NPAS4, NPPC, NQO1, NR0B2, NTRK3, OGG1, OPRK1, OPRM1, OSBPL7, OXCT1, OXT, P2RY4, P2RY6, PARP1, PENK, PMVK, POLB, PPARA, PPP1R9B, PRKAA1, PRKAA2, PRKCE, PSMD14, PTCH1, PTGDR, PTGER2, PTGER4, PTGFR, PTH, PTK2B, RAD51, RARA, RECQL5, RGS19, RGS2, RGS4, RGS7, RHOA, RPL27, RPS6KB1, S100A8, SDF4, SFRP1, SGK1, SLC10A1, SLC23A2, SLC2A4, SLC6A3, SLIT2, SLIT3, SMAD2, SMO, SOD1, SOD2, SPHK2, SPIDR, SPINK1, SREBF1, ST6GAL1, TACR1, TBXA2R, TBXAS1, TGFB1, TGFBR1, TGFBR2, TGFBR3, TH, TNF, TNFSF4, TP53INP1, TSPO, TUFM, TYMS, UCN3, UCP1, UGT1A1, USP46, VCAM1, XRN1
Column: 13020_2025_1074_MOESM5_ESM.xlsx-GOBP-6268-Gene

Genes (475): A2M, ABCG5, ABCG8, ACACB, ACADM, ACAT1, ACE, ACSL1, ACTA1, ACVR1C, ADIPOQ, ADM, ADNP, ADORA2B, ADRB1, ADRB2, ADSL, AGL, AIF1, AIFM1, AKR1C3, AKT1, ALAD, ALB, ALDH1A2, ALPL, AMELX, AOC1, APAF1, APOE, APPL2, AQP2, AQP3, ARG1, ARHGAP35, ARSB, ASCL1, ASGR1, ASNS, ASS1, ATF2, ATF3, ATF4, ATG14, ATG5, ATG7, ATP2B1, AVPR1A, AXL, BBS2, BBS4, BCAS3, BCHE, BCKDHB, BCL10, BCL2, BECN1, BECN2, BGLAP, BHLHA15, BMP7, BMP8A, BMPR2, BNIP2, BNIP3, BRIP1, BRSK1, BRSK2, CARTPT, CASR, CAT, CBL, CBS, CCL28, CCND1, CD68, CDKN1A, CDKN2B, CDKN2D, CHSY1, CIDEB, CLEC16A, CLPS, CLPSL1, CLPSL2, CNR1, CNTN2, COL1A1, COMT, CPEB4, CPS1, CPT1A, CSH1, CSH2, CSHL1, CXCL10, CYBA, CYBB, CYP1A1, CYP1B1, CYP24A1, CYP26A1, CYP26B1, CYP27B1, CYP8B1, DAD1, DAP, DAPL1, DCPS, DCTPP1, DDIT3, DEPDC5, DNAJC15, DNMT3A, DSC2, EHMT2, EIF2A, EIF2AK1, EIF2AK2, EIF2AK3, EIF2AK4, EIF2S1, EIF4G1, ELAPOR1, ENSA, EPO, ERCC1, ERCC6, F5, F7, FADS1, FAM107A, FAS, FBXO22, FES, FGF21, FGF23, FKBP1B, FLCN, FNIP1, FOLR1, FOLR2, FOS, FOSL1, FOXA2, FOXA3, FOXK1, FOXK2, FOXO1, FOXO3, FOXO4, G6PD, GABARAP, GABARAPL1, GABARAPL2, GALP, GAS2L1, GAS6, GAST, GATA4, GBA1, GCGR, GCLC, GCLM, GCN1, GDAP1, GDF15, GDF3, GFRAL, GH1, GH2, GHR, GHRH, GHRL, GHSR, GIP, GIPR, GLRX2, GLUL, GNAI2, GNPAT, GPT, GPX1, GSDMD, HAMP, HCRT, HFE, HLCS, HMGCS2, HMOX1, HNRNPA1, HSD11B2, HSF1, HSPA5, HSPA8, HTR2C, HTR4, IFI16, IGF1R, IGFBP2, IL15, IL1A, IMPACT, INHBB, ITFG2, ITGA2, ITGA4, JMY, KANK2, KAT2A, KCNB1, KDM4A, KICS2, KIF26A, KL, KLF10, KPTN, KRT20, KYNU, LAMP2, LARP1, LARS1, LDLR, LEP, LIPG, LPL, LRAT, LRCOL1, LRP11, LRRK2, LTA, LYN, MAP1B, MAP1LC3A, MAP1LC3B, MAP1LC3B2, MAP1LC3C, MAP3K5, MAPK1, MAPK14, MAPK3, MAPK8, MARS1, MAX, MBD2, MBD3, MC4R, MEAK7, MED1, MFSD2A, MGMT, MIOS, MKKS, MN1, MPO, MT3, MTHFR, MTMR3, MTOR, MYBBP1A, MYH13, MYOCD, MYOD1, NCOA1, NDOR1, NENF, NFE2L2, NIM1K, NMUR2, NOCT, NOD2, NPRL2, NPRL3, NPY, NQO1, NR1H2, NR1H4, NR4A2, NTRK1, NUAK1, NUAK2, NUCB2, NUDT1, NUDT15, NUPR2, OGG1, OGT, OMA1, OPRM1, OTC, OXCT1, OXT, P2RX7, PAGE4, PAX2, PCK1, PCK2, PCSK1, PCSK1N, PCSK9, PDK2, PDK4, PDX1, PENK, PFKFB1, PHEX, PICK1, PIK3C3, PIK3R4, PIM1, PKLR, PLEC, PMAIP1, POMC, PON1, POR, POSTN, PPARA, PPARD, PPARG, PPARGC1A, PPM1D, PPP1R9B, PRKAA1, PRKAA2, PRKAB1, PRKAB2, PRKAG1, PRKAG2, PRKAG3, PRKCG, PRKD1, PRL, PRLH, PROX1, PSPH, PTGS2, PTH, PTPRC, RALB, RARA, RASGRP4, RIPOR1, RMI1, RNF152, RPS19, RPS6KB1, RPTOR, RRAGA, RRAGB, RRAGC, RRAGD, RRP8, RXRA, SAMTOR, SCNN1B, SCT, SCTR, SEH1L, SESN1, SESN2, SESN3, SFRP1, SFRP2, SGIP1, SH3GLB1, SHANK2, SIK1, SIK2, SIPA1, SIRT1, SIRT2, SIRT5, SLC10A1, SLC16A1, SLC1A2, SLC22A3, SLC25A25, SLC27A4, SLC2A1, SLC34A1, SLC38A2, SLC38A3, SLC39A4, SLC39A5, SLC6A19, SLC6A4, SLC8A1, SNAI2, SNW1, SOD1, SOD2, SORD, SORL1, SPINK1, SPP1, SPX, SRC, SRD5A1, SRD5A2, SREBF1, SREBF2, SRF, SRSF2, SST, SSTR1, SSTR2, SSTR3, STAT1, STC1, STC2, STK24, STK26, SUV39H1, SZT2, TBC1D5, TBL1XR1, TBL2, TBXA2R, TFEB, TFRC, TGFBR2, TH, TLE5, TMEM135, TNF, TNFRSF11B, TNRC6A, TP53, TPH2, TRIM24, TRIM25, TRPV1, TRPV4, TSC1, TSHB, TSPO, TTC5, TXN2, TYMS, TYR, UCN, UCN2, UCN3, UCP1, UCP2, UCP3, UGT1A1, ULK1, ULK2, UPP1, USF1, USF2, USP33, VCAM1, VDR, VGF, VPS41, WDR24, WDR45, WDR45B, WDR59, WIPI1, WIPI2, WNT11, WNT2B, WNT4, WNT9B, WRN, XBP1, XPR1, ZC3H12A, ZEB1, ZFP36, ZFYVE1
Column: 13020_2025_1074_MOESM5_ESM.xlsx-GOBP-1454-Gene

Genes (181): ACE, ADAM15, ADM, AKIRIN1, ANGPT2, ANXA1, ANXA3, APOA2, APOA4, APOA5, APOD, ATIC, AURKA, AXL, BAAT, BAK1, BCL2, BCL9, BIN3, CAPN3, CCN3, CCNA2, CCND1, CD81, CD9, CDK1, CDKN1A, CDKN1B, CEBPB, CERS2, CFLAR, CLDN1, CNTF, CPB2, CPQ, CPT1A, CSNK2A2, CSPG5, CTNNA1, CXCL12, DAG1, DHFR, DUSP10, ELAVL4, EPHA4, EPPK1, ERBB4, EYS, EZH2, F7, FGF10, FKBP1B, FLNA, FLT3, FOLR1, FPGS, FZD7, FZD9, GAP43, GAS6, GATA1, GATA4, GFAP, GFER, GJA1, GJD4, GLI1, GLI3, GPX1, GRN, HAMP, HDGFL2, HGF, HMOX1, HOPX, IGF1, IGF1R, IGF2R, IGFBP1, IHH, IL10, IL6, INPP5F, ISL1, JAK2, JUN, KIAA0319, KLF4, KLF5, KLK6, KLK8, KPNA1, KREMEN1, LAMB2, LARGE1, LCP1, LGR6, LPIN1, LRIG2, MAG, MAP1B, MAP2K1, MAPK8IP3, MDK, MED1, MMP2, MSTN, MTPN, MTR, MUSTN1, MYC, MYMK, MYMX, MYOD1, MYOZ1, NDEL1, NEFL, NINJ1, NINJ2, NNMT, NOTCH1, NR0B2, NR4A3, NREP, OMG, PCNA, PDX1, PFKFB1, PGF, PLG, PNPT1, PPARD, PPP3CA, PRMT5, PRPS2, PRRX1, PTCH1, PTEN, PTGFRN, PTN, PTPN12, PTPN3, PTPRF, PTPRS, PTPRU, RGMA, RGN, RPS15, RTN4R, RTN4RL1, RTN4RL2, RUNX1, SCARF1, SERPINA10, SGCA, SOX15, SOX2, SPAAR, SPP1, SRSF5, STK24, TARBP2, TEC, TGFBR2, TGFBR3, THY1, TM4SF4, TMEM182, TNF, TNR, TSPO, TXK, TYMS, UCP2, UGT1A1, ULK1, UPF2, WNT1, WNT10B, WNT7A, YAP1
Column: 13020_2025_1074_MOESM5_ESM.xlsx-GOBP-2423-Gene

Genes (89): AURKB, AURKC, BTC, CAT, CDC14A, CDC14B, CDC14C, CDC25B, CDC42, CDC6, CENPV, CIT, CSPP1, CUL3, CXCR5, DRD2, DRD3, ECT2, EREG, FGF1, FGF2, FGF3, FGF4, FGF5, FGF6, FGF7, FGF8, FGF9, FGFR2, GAREM1, GIPC1, GKN1, HTR2B, IGF1R, IGF2, IL1A, IL1B, ITGB1BP1, KIF14, KIF20B, KIF23, KIF3B, LBH, MACC1, MAP10, MDK, MRGPRX2, NKX3-1, NUP62, OPN1LW, OPN1MW, OPN1MW2, OR1A2, OR2A4, OSM, PDGFA, PDGFB, PDGFC, PDGFD, PGF, PKN2, PKP4, POLDIP2, PPBP, PRKCE, PROK1, PTN, RACGAP1, RHOA, RXFP3, SHH, SIRT2, SPAST, SSTR5, SVIL, TAL1, TAS1R2, TAS2R13, TGFA, TGFB1, TGFB2, TGFB3, THBS4, VEGFA, VEGFB, VEGFC, VEGFD, YBX1, ZNF16
Column: 13020_2025_1074_MOESM5_ESM.xlsx-GOBP-4886-Gene

Paper: PMC11829537
